Gene lists read by software from the paper's tables and supplementary files (Rummagene). Names were converted to human gene symbols, whatever the organism studied; row order is not kept.

Genes (1177): TET3, PTPRD, TCF20, SHOX2, SUPT6H, NUCKS1, DHX30, INA, FBXL16, LRRC4, YWHAH, SNX32, DLGAP3, ANKRD13B, ITCH, VGF, C17orf75, RSBN1, CNTNAP4, CSMD1, RTN1, U2AF2, SPAST, MINK1, GRID2, UQCRC1, SLC14A2, DUSP26, DOK5, TMEM170B, CCDC184, OPRM1, CXXC4, ZBED11, STK39, SNAP91, TMEM132B, CADPS2, KPNA5, TSC2, GRIA4, KCNB2, NPTX1, GRIA1, ARFGAP1, FBXO33, PNPLA8, WIPF3, SYT1, TLE4, SMG1, ATG13, UBE2Q1, SLC4A8, PEG10, WDR24, PRPH, HPCAL4, CCDC93, RASA1, SZT2, ASIC2, KCNJ6, RNF123, SEPTIN3, FAM222B, KLHL29, GOLGA3, PFKM, QSER1, ASPHD1, RPS6KB2, NT5DC2, TRPC7, ATP5MJ, PDPR, GGT7, PFN2, WIPI2, KMT2E, MAP2K5, ACTR1A, NR2E1, KCNIP1, TMTC2, STX1B, GAREM1, SNRK, ABCC12, TRPC4, ARID4A, ACTR1B, FAM135B, ZIC2, SLC24A4, TTL, NOL4, GLRA3, TAF4, EIF4G1, COPS7A, FAM131A, CELF4, CDK5R1, SMARCC1, CKAP5, CLIP2, CACNA1C, SLIT2, EXD2, CHRM1, RNF4, XPO1, NCOR1, ZNF423, UBE2V2, CCDC88A, AMBRA1, EPHA6, PLXNA4, EPB41L3, GABARAP, NTM, CUL3, CHRNB4, ATP1A3, NCAM2, MTMR2, SLC35F1, FOCAD, SPAG7, AGAP1, ATP1B2, RPS6KA5, UNC79, RAB3GAP2, NLGN2, ABHD12, SRSF9, ATP6V0D1, HECTD4, SOX21, MOB4, KLHL3, MAPK8IP1, BTAF1, TMEM132E, NISCH, BRINP2, CHST10, PHLPP2, KLHL1, QRICH1, KDM4B, ARFGAP2, GNAQ, AKIRIN2, SLC24A2, SOX6, CFL1, MPP4, EXOC4, TRAK1, TAC1, ZNF540, SLC25A11, DTX3, CTNNA2, FBXO3, BMERB1, NDST4, UBE4A, MAGI1, GCM1, DCC, BABAM2, MAU2, TSPOAP1, MIEN1, PSME4, ATP1B3, TMPRSS5, NICN1, VSX1, RHBDL1, LHX8, SPIRE2, ATP5MF, GNG3, PICK1, INSYN1, PIMREG, BCAN, FBXO11, CDH12, PGAP3, AKAP7, EFR3B, KIAA2012, GABRB1, C11orf87, ARC, DSCAM, USP34, FOXP2, ARL3, KCNK9, ZKSCAN2, CPNE4, FBXO9, TRPC3, UGP2, RAB1B, SETD5, NKX2-2, HEXD, KCNAB3, DEPDC4, PCM1, OPN1SW, PRPF40B, ATOH7, MAPT, GRK2, GRM2, RHOA, PSAT1, HDGFL3, PTDSS1, CDH10, SETD7, PDE8B, CAMKMT, CHRNA4, LINGO2, FAT3, MN1, CNTN4, ARID2, MAT2B, KCNMA1, PCSK1, PHACTR4, HS6ST3, RGS17, ZNF512B, SHANK2, BIRC6, MDM4, CCDC34, SRPK2, FAM13B, FAM168A, PCBP4, DENND5B, ALK, SYT6, MAP4, FBXO31, TRNP1, EPB41L5, PBX3, CACNA1E, KCNIP2, TRIM36, KLHL32, CHMP2B, GABRB2, CHTF8, EPHA5, SYNE1, COPS6, TAFA2, ELAVL2, NRXN2, KDM4A, PREPL, POLR2A, CALCOCO2, ACTR10, ARHGEF26, SLC12A5, TBKBP1, NYAP2, FBXL19, PPP1R21, LIN7C, CDC42BPA, REV3L, CEP350, EPDR1, ARMC8, HTT, NECAB1, CSMD2, KAT5, TTC9, ADAR, PFKP, MICU1, BTF3L4, NEGR1, PLCL2, CNTROB, KIF1B, NBEA, MLF2, NSF, DENND1A, LRRC4B, KCNMB4, FAM181A, SP4, RP1L1, MDGA1, NEFM, SYT3, FGF14, PLCH1, ADCK1, ABL2, YPEL2, PPP1CA, ACTR3, NR1D2, PDE2A, ZNF318, DMRTA2, RBM4B, MPP3, HS3ST5, CCDC106, SANBR, TKT, SCOC, ZBTB37, OSBP2, DNAJC6, AP2B1, GAPVD1, SND1, EMX1, CNTNAP5, ELMO1, GPATCH8, RNF167, TOP2B, LRRC4C, GRM8, ALDOA, HMG20A, MRPS14, TRIQK, NOVA1, SETD2, MYT1L, RABAC1, PIGQ, LRFN4, RALYL, PPFIA2, ASNS, HPCA, PRKDC, MEGF11, C1orf21, GNAT1, INKA2, OLIG2, ATXN1L, STRN4, TOB2, SMDT1, PHF21A, PTPRA, CAMKV, GRM3, WDR91, SRGAP3, DPF1, KMT2A, NKAIN2, PWWP2A, UNK, ANO4, H1-10, NCKIPSD, C1QTNF4, TRRAP, SENP3, TENM2, SEZ6, SIPA1L2, RAPGEF4, GRIK2, PNISR, MEIS2, API5, YARS1, SHISA9, ST6GALNAC5, BSN, ANKS1B, ARPC1A, GPR22, TAOK2, STK32C, CA10, NRXN3, IGF1R, SCAF4, SCN3A, KAT8, TUT4, BRD8, ECE2, KIFAP3, PLEKHA5, TBR1, ARMH3, CRHR1, FKBP2, HIKESHI, USP49, SORCS1, IREB2, GPBP1L1, AK5, LSAMP, FAM193A, HERC1, SCN1A, ZDHHC22, CUX1, EP300, BLTP2, SSTR2, SLC6A15, PTPRT, ASAP1, TRIM46, EHBP1, SLC6A11, RAB3B, UBE2R2, DZIP3, SPIN1, CDH6, PNMA2, INO80D, ARMC1, AP1S1, ZNF580, YIF1B, ACAD9, ZNF821, TRAM1L1, INPP5E, GABRA1, POLR2M, IST1, MAPKAPK5, SH3GL1, ZNF585A, TEF, NF1, OMG, ZNF771, CADM1, KCNJ3, PDPK1, DNM3, PCNX3, TFAP2B, CMTR1, SCAF11, ZNF652, HMCES, CPNE6, RIC3, NRDC, ZFTRAF1, CBX5, RFX3, ADGRL3, KCNQ2, NETO2, PTCD1, LMTK2, TBL1XR1, LLGL1, SHC3, DBNDD1, ZNF536, FRMD5, DLGAP1, DAGLA, BMAL1, GPR135, BCL11B, STH, KCND2, SLC71A2, GUCY1A2, ARID1A, PITPNM2, FXR2, LRP1B, PTN, LMO4, TSPAN5, SH2B1, PDCD6IP, ZNF236, ANAPC1, SPATS2, KCTD13, POU6F2, RIN1, EPS15, KIF5A, LRFN2, RNF111, TRHDE, KDM4C, CHL1, PELI3, GABRA4, NKIRAS1, SLTM, NUFIP2, KIFC2, RARB, ITFG1, DPP10, IGSF21, PAFAH1B2, AP5B1, ZNF407, LARP4B, LMO3, FAF1, SORCS3, FOXP1, LINGO1, HACE1, JPH3, COPG1, TFAP2D, ANKRD13D, MDH1, NCOA6, CSPG5, SNX3, KCNIP4, OPRD1, PTMS, YPEL3, CTNND2, BICRAL, USP4, PHF14, AVL9, KLC1, MAP2, SLC17A7, ARL2, ATP5MC2, TTLL11, RPTOR, CBX1, LARGE1, MAST2, KCNH8, OLFM1, EML6, GAL3ST3, MADD, CNTN5, GALNT16, KIF17, ZFYVE9, SH2D5, RERE, TMEM131, HMGN3, DPY30, ROBO2, PCMTD1, BICRA, HELZ, MAP2K4, CHRM4, CYFIP2, ADGRB2, PITPNM3, HDGFL2, ADD1, SDK1, ZC3H4, SUGP2, NLGN1, DOCK4, RABGAP1L, SLC17A6, ATF2, EEF1A2, ENTPD6, XPO7, WDR33, CCSER1, TRPC4AP, CAPZA2, CHN1, LRRC7, CGGBP1, MTSS2, PHKB, BTBD9, LSM8, OSBPL6, DBH, CALN1, NACAD, DNAJC5, FNDC5, SSBP4, IGSF11, CADPS, CXXC5, TMEFF2, MEGF10, WDR82, PER1, PKD1, SMG6, KCNH5, COG4, SARM1, ZIC1, RBM14, PPP2R2A, RABGGTA, PIP4P2, PKD2L2, ZNF804A, PIK3R3, TUB, BCL11A, TERF2IP, SGIP1, BIRC7, CCDC32, DPF2, CACNB4, HNRNPA0, OGDH, TAOK1, UNC13B, STK32B, KCNC3, IPO13, VTI1A, ARHGAP39, ZBTB20, PKP4, SH3BP5L, RAP1GDS1, TMPO, SIX3, CELSR3, ZC3H6, IP6K2, MCHR2, CUX2, APBA2, SLC60A1, VPS9D1, AGBL4, NXPH1, MEN1, CACNG4, CPNE7, KDM3B, PYGB, TOM1L2, FIMP1, KLC2, VAMP2, PRICKLE2, TGFBRAP1, DCAF5, DHX36, DPP6, GRID1, PRKRA, KCNC2, UBE4B, TMEM120B, ASTN1, SEMA6D, VPS35, ETNK1, GPR19, NOS1AP, MEF2C, ACBD5, SNTG1, TIAM2, INSM1, PCBP2, CALB2, ADGRB3, AP3B2, TTC9C, CEP170B, SYT12, SP2, SPTBN2, ERBB4, KNDC1, EPHX4, CNOT4, FOXG1, CABP1, EPHA4, ZIC4, OPCML, SF3B1, CABP2, DCK, ANKRD45, PTPRN2, PYM1, WBP2, DNAJC11, THSD7B, PTPN4, USP19, MED12L, ZNF207, CHD6, CDH4, BPTF, BEND7, NEUROG2, STARD7, NPAS3, H1-7, EMC3, OTX1, GRM7, REV1, PLD5, ARIH2, RGS12, TRIM62, CHD8, GID4, DOCK3, SCRN3, FBXL15, ZKSCAN1, PDE11A, MAD1L1, GBF1, FLCN, ZNF574, GALR1, NRSN1, NCOA5, MLLT11, B4GAT1, ARL6IP1, SPOCK1, KLHDC10, BAD, PDAP1, TUSC2, SGSM2, BTBD1, ZNF609, GPR155, EPHA7, RBM5, CHRNB3, DAB1, CDH18, SERPINI1, RABEP1, ST8SIA1, PTPN11, METAP1D, KCNH3, TMEM242, MAPRE2, DHX38, WDR7, MARCHF7, IGSF9B, MED27, MPPED2, CHRNB2, SOX10, CCDC12, CSDC2, ARHGEF25, DACT3, GET1, POU4F1, MCU, OSBPL2, PPP1R1B, MLST8, PCDH17, SEZ6L, DZANK1, TNRC6B, STXBP1, CELF1, VPS4A, LMO1, ICA1L, AFF3, CDC42BPB, TMEM63C, CNTN3, WASF3, AHCYL1, TYRO3, DRD2, PCNX2, NRXN1, AGAP2, ANKRD36, RCOR3, JAZF1, ATXN2, GABRG1, EIF4G3, RNF10, DLX6, GSK3A, CEP41, ZNF462, FLRT1, SIK3, WWOX, MTPN, TENM4, ERC2, DTD1, LUZP2, NRG3, CREBBP, ATP6V0B, KIRREL3, BRINP1, BCL7B, TTBK1, PCDH9, CDH8, TCTA, CADM2, RHOT2, IARS2, ATG2A, PAX6, ZNF668, KCNG3, TUSC3, SCAI, ELAVL4, HNRNPUL2, PSD, CACNG2, SCYL2, ERI3, PPM1E, NCAM1, DCAKD, ASTN2, PITPNM1, STIM2, SNF8, ZFPL1, PTPN23, ACYP2, RAB26, PMM1, GIPC1, BRWD1, XKR6, SREBF2, LY6H, MON1B, UBE2E1, ESRRG, ABHD16B, FUBP1, RNF150, CTDNEP1, KIAA1549L, DLAT, TFDP2, KCNQ3, PAQR8, ARL17A, SLMAP, MVB12B, CALB1, SP3, GAS7, ASCC3, CELF2, GPR137, DZIP1, SCAPER, FAM53C, BBX, TCF4, AMZ2, RPH3A, RC3H1, PEX14, ITSN1, PPP2R5B, COG5, RAB40C, P4HTM, CDK14, UBAP2L, RUNX1T1, SPTBN4, AGO2, STMN4, CAMTA2, ACTR6, ANO10, SPATA2L, FGF11, UBXN7, MAP1LC3B, EPHA8, PTK2, DYNLRB1, STUB1, CC2D2A, SCN2A, MINDY2, AKT3, HERC3, PBRM1, CBLN2, TERF2, STAC2, ABI2, PRR7, ADGRB1, MTMR9, SLC25A12, PDE1C, ACSL6, HCN1, CAMK1D, CSTPP1, GRIN2A, USP6, HSDL1, CDK2, GRIK5, MLLT10, UBXN6, ME3, RYR2, RUSC2, CDH20, HP1BP3, BAZ1B, CAMTA1, RSRC1, H2AZ2, TLCD3B, MEF2D, KCNC1, PRRT3, BNIP3L, L3MBTL1, ASZ1, DYRK1A, NME5, ERICH3, SPPL3, AKAP9, NEUROD6, TTC19, WNK2, TOX, MSANTD1, CNIH2, PGP, MED1, YPEL4, NALF1, ALMS1, MAGI2, KCNK2, PRKACB, KSR2, ZC3H7B, NEUROD2, PPP6C, CTCF, TNKS, GABARAPL2, CBX8, TBC1D5, SGCZ, TNRC6A, RSKR, ZKSCAN5, FIGN, ADGRA1, FBXL17, FOXO6, ACO2, ST8SIA3, RAB7A, BAP1, FRS3, CDKN1B, CPSF6, NPAS4, ZFPM2, NPEPPS, STMN3, IQSEC1, LRRN2, ELP4, NECAB2, CASKIN1, TRAPPC1, CARMIL3, CHRNA5, ZMYND8, DUSP3, MAPKAP1, LRRC73, PUM2, WDR6, EYS, SIPA1L3, MIGA1, SYT4, CBX4, RP1, NEK4, SCYL1, MAPK3, DPYSL2, ANKRD11, CTTNBP2, SHTN1, B4GALT2, HTR1F, ATP2B2, GPR26, ADD3, LONRF2, GPR52, WWP2, PTK2B, GPR75, GPM6A, PSMD2, POU3F2, DCDC1, TPGS2, TAFA1, CDK12, NR2F1, USP33, MSRA, PHF12, DNAJC27, GABRA6, MBP, RBFOX1, ZNF789, CDH9, BAZ2B, SYN2, AUTS2, AP4M1, FAM163A, KLF7, MDGA2, CHD3, RIT2, LRRTM4, ENSA, MACROD2, PTBP2, DLG2, PIP4K2C, TENT4B, TUSC1, GRM5, NIM1K, TAF6, GATAD2B, SKIDA1, POLR2B, CUL1, NRGN, DEF8, RAD54L2, AP1G1, MCRS1, SNX15, NARF, SF1, KANSL1, ABI1, AP4S1, ANK3, HIVEP2, NAP1L5, VSTM2A, BTRC, ZNF654, OGA, EPHB1, MAP3K12, NEDD4L, NRL, SYT14, DOC2A, CPEB3, DGKZ, CHRNA3, MRAS, PLEKHM1, SAMD8, TMOD2, C2CD5, AGK, ATXN7L3B, MARCHF5, KLHL18, QKI, DYNLL1, PACS1, TULP4, FKBP8, TRAPPC14, HMGB1, ARID1B, MAPK10, NCEH1, CSRNP3, SLC35G2, PPM1B, RASGRF2, MON2, CBLN4, TCF25, FAM117B, CHD9, ZNF3, POM121, EPN1, SLC8A3, SLC45A1, AARS1, CRB1, S100PBP
Column: NIHMS1511852-supplement-2.xlsx-S_Table_37_MTAG_DEPICT_Gene-Unnamed_5
Caption: analysis overview is provided in Supplementary Figure 1; all independent associated variants are in **Supplementary Tables 1–5**

Genes (1176): NLGN2, PPP1CA, MDGA2, H1-7, DRD2, LUZP2, MAPKAP1, CHD3, STK32C, ZC3H7B, SGCZ, MEF2D, SMG1, PTBP2, ANKS1B, KPNA5, AGAP2, ELAVL4, ZFPM2, MAPK10, IREB2, SLC60A1, PGP, SUPT6H, ZNF536, TFAP2B, INSM1, KCNH3, SNX15, FNDC5, TMEM120B, RPS6KB2, SORCS3, NAP1L5, REV3L, ZNF668, ARL2, SETD7, ZNF236, GABRA4, ATP5MC2, KIRREL3, RGS12, TTLL11, ZMYND8, RGS17, FOXO6, C17orf75, BTAF1, CNTNAP4, FAF1, UBE2E1, CASKIN1, SIPA1L3, UNK, FAM53C, RFX3, ABL2, ZNF540, PDE8B, ZIC2, MON1B, LRRC73, CDK14, PUM2, NBEA, PNMA2, TET3, GPR155, RNF123, GPR135, AKAP9, CBLN4, CDK5R1, SARM1, DYNLRB1, KLHL3, TAC1, CADPS, CHD6, FKBP2, USP6, CNIH2, KCTD13, TMEM132B, DTD1, TTC9, LLGL1, TRAK1, KAT8, CXXC5, BEND7, YARS1, S100PBP, PITPNM1, DCDC1, RNF167, MAU2, PYGB, DPF1, MAP4, CPEB3, RPS6KA5, NICN1, MAD1L1, ARFGAP2, SYT1, AK5, NSF, EPB41L3, HTR1F, DNAJC5, KDM3B, SANBR, ANK3, IGSF9B, PFKM, AARS1, RBM14, TRPC4, CAMTA2, ABI1, EFR3B, GNAQ, BMERB1, MINK1, GRIA4, PYM1, JAZF1, HP1BP3, CELF1, PCSK1, ADGRB1, ATP2B2, HELZ, CPSF6, MACROD2, UBAP2L, WNK2, L3MBTL1, GAS7, EPHB1, MOB4, LMO1, DGKZ, CALCOCO2, ACTR10, NOVA1, NPTX1, TRPC7, PCBP4, NCOA6, MDM4, CPNE4, GRM5, SPIRE2, NRDC, TRPC4AP, NAA38, TMEM131, CABP2, RASGRF2, PPFIA2, GABRA6, ARIH2, NACAD, FLRT1, ANO4, WBP2, CADM2, REV1, ERI3, SORCS1, CACNA1E, LHX8, ZNF771, LRRC7, TOM1L2, FAM193A, MRPS14, NISCH, GGT7, RASA1, AHCYL1, MEIS2, PDE11A, KCNK9, ELMO1, SGSM2, PTN, ZNF580, NXPH1, GRK2, EPHA7, ZNF512B, PTPRA, CAMK1D, NKIRAS1, EPB41L5, NF1, EIF4G3, ALDOA, HMCES, ASCC3, ATF2, OGA, FBXL19, SIK3, BAZ1B, CADPS2, WIPI2, NOS1AP, ANKRD45, PEG10, LSAMP, VPS9D1, RCOR3, GRID1, JPH3, CAMKMT, ERBB4, TLE4, CALB1, UBXN7, LIN7C, EPHX4, CHRNA3, NR2E1, ANO10, SLC6A15, EPDR1, PLCL2, NRSN1, PPP1R1B, SH3BP5L, SLC17A7, KCNJ3, ACTR6, RAD54L2, MTPN, ZFYVE9, XKR6, CACNG4, POM121, SCN3A, PHF12, TSPAN5, SND1, NEDD4L, QSER1, CHRNB3, MAPK3, STX1B, SYT14, CTNND2, NRL, VTI1A, FAM117B, DHX36, NEFM, CSRNP3, ZKSCAN5, DZANK1, OPRM1, WWP2, ATP6V0B, TAFA2, ECE2, PRPF40B, DBNDD1, THSD7B, SGIP1, ITFG1, RP1, CC2D2A, TMEM63C, SCYL1, SCYL2, HEXD, FAM135B, NKAIN2, OPCML, CHRNB4, PHKB, GPATCH8, DPP10, CFL1, ARID2, CGGBP1, CDH6, CHRNA5, NKX2-2, SLC25A12, MPP4, TMEM170B, DMRTA2, C2CD5, UQCRC1, P4HTM, TRAM1L1, PPP2R2A, CTDNEP1, AGK, PAFAH1B2, GABARAPL2, TAF4, C11orf87, PDAP1, RNF150, TRIM36, TAFA1, SHOX2, SLC12A5, BBX, BAZ2B, RHOT2, TCF20, DHX30, PTPN4, SPIN1, CDK12, MEF2C, KCNQ2, FIMP1, WDR6, KLHDC10, FKBP8, SCRN3, NOL4, MTMR9, BNIP3L, RAB26, KCNH8, HMG20A, ADAR, MAPK8IP1, HS6ST3, XPO7, INSYN1, PTPRT, GIPC1, MSRA, DLG2, ACO2, DCAKD, ACBD5, FBXL15, ENSA, PPP1R21, NCKIPSD, ANKRD13B, NRXN3, SPATA2L, KCNH5, KCNB2, DCK, CSMD2, STK32B, KDM4C, CARMIL3, STUB1, KCNG3, NPEPPS, SHANK2, RSBN1, RAB40C, ARL3, NRXN2, LINGO1, CPNE6, PCDH9, ADGRB3, GPR26, PFKP, PKP4, TOP2B, USP19, FLCN, RIC3, ARL17A, SNAP91, CHN2, NEFL, CDH20, PRRT3, TTC19, MPPED2, NPAS4, USP33, LMO4, C1QTNF4, TULP4, GATAD2B, CAPZA2, CHRNA4, MAP2K5, CACNA1C, MIGA1, CBX8, CDK2, ATP5MF, DUSP26, FAM13B, PCNX3, CTCF, ARL6IP1, WASF3, GRM2, LRRTM4, CSDC2, STMN4, ADD1, B4GALT2, MAP2K4, DUSP14, WDR24, CSTPP1, RERE, KIF5A, ZDHHC22, ARMC1, PSME4, EHBP1, USP34, BMAL1, NARF, KIF1B, SLC25A11, GNAT1, ARID1B, MLF2, TRRAP, DNAJC6, NEK4, OPRD1, KLC2, PLXNA4, GOLGA3, MIEN1, CUL1, LY6H, ANAPC1, SUGP2, GSK3A, ZNF318, POU4F1, GLRA3, SEZ6, ARFGAP1, ARHGEF26, LRRC4, INPP5E, PSMD2, ASIC2, SEZ6L, PEX14, ELP4, ATXN1L, TRAPPC1, PRPH, EXOC4, TUSC2, OLFM1, LINGO2, PDE1C, PFN2, ZNF207, YPEL3, RAPGEF4, CBX5, CSPG5, MARCHF5, WWOX, GALR1, CYFIP2, ADGRB2, UGP2, KIFC2, ANKRD11, YPEL2, PTPRN2, PIP4K2C, CNOT4, DACT3, SPAG7, DLX6, ARMC8, OSBP2, LRFN4, TERF2, HSDL1, TBR1, GUCY1A2, VSTM2A, HCN1, ZNF585A, GAL3ST3, CHRNB2, IGF1R, ARID1A, ARPC1A, BCL11A, PELI3, PAX6, CBX1, TYRO3, KLHL29, GABARAP, FAT3, TAOK1, CDH8, DCAF5, KCNIP4, ZC3H6, SNX32, ATXN2, ZFPL1, BSN, PTK2, AGAP1, SP4, TAOK2, INO80D, ACTR1A, MPP3, IPO13, RHBDL1, KLHL32, DZIP3, DSCAM, LARGE1, COG5, OMG, TMTC2, RNF111, ATP6V0D1, CADM1, LMO3, HTT, GRIN2A, SKIDA1, SOX6, NEUROD6, RAB3B, GRM3, FBXO33, TRIQK, PPM1E, BRD8, TRIM46, KCNMA1, NLGN1, BCAN, NECAB1, NCEH1, TBC1D5, AP2B1, NECAB2, AP4S1, PICK1, RHOA, KANSL1, ALMS1, PHACTR4, MYT1L, ZIC4, SMARCC1, SYNRG, MTSS2, GAREM1, PDPK1, PBRM1, CDH18, RIT2, CHN1, KCNC1, FBXO11, PTPN11, H1-10, MBP, PGAP3, FBXO31, SLC4A8, KCNIP2, SYNE1, NCOA5, ZFTRAF1, NEUROG2, MICU1, PREPL, SIX3, MAP3K12, PTPN23, SP2, RNF10, METAP1D, BTF3L4, ELAVL2, DNM3, CHD9, GPM6A, GALNT16, WDR7, NRGN, HACE1, EIF4G1, ARMH3, ZNF574, SH2D5, SH3GL1, CDH12, OTX1, GABRB2, ST6GALNAC5, VPS35, CRHR1, TUSC3, GPBP1L1, CALN1, KLHL1, MDH1, CDKN1B, DLGAP3, ATP5MJ, ATXN7L3B, POLR2A, EP300, ZNF654, ZBTB20, FOXP1, FIGN, MED1, CCDC93, TENM4, TIAM2, KIFAP3, DPY30, DYRK1A, COPS6, MAP1LC3B, NRG3, PER1, BLTP2, XPO1, EYS, FAM222B, SPTBN2, MTMR2, RAB7A, ZNF609, STXBP1, INKA2, TRAPPC14, DENND5B, USP4, SLC35G2, AKT3, BAP1, GAPVD1, GPR75, AUTS2, HERC1, AVL9, PRRC2B, PPP6C, ZIC1, COPG1, ST8SIA3, TNRC6B, MCU, TEF, ADGRL3, GID4, NEGR1, SLC24A2, LARP4B, RARB, SNX3, PTDSS1, IGSF11, PITPNM3, UBXN6, BTBD9, ASPHD1, ASTN1, TUSC1, NT5DC2, IGSF21, ASZ1, CHD8, UBE2R2, STK39, EPHA4, KNDC1, KIF17, LRFN2, PDE2A, SCAPER, GPR52, MRAS, SCAI, ERICH3, KAT5, HNRNPA0, CELF2, ZKSCAN2, NETO2, CCDC88A, AMBRA1, GNG3, GRIA1, EMC3, GABRB1, SZT2, NCAM2, ACYP2, PDCD6IP, DUSP3, WIPF3, OGDH, ANKRD36, FGF11, TAF6, NYAP2, TERF2IP, SCAF11, CNTN5, TNKS, PKD2L2, LMTK2, DZIP1, YWHAH, RAP1GDS1, PCMTD1, SNF8, HMGN3, TMEM242, LRRC4B, CHMP2B, RABGAP1L, STARD7, DPF2, U2AF2, RABAC1, ABCC12, EMX1, DYNLL1, CAMTA1, PMM1, PPM1B, DBH, DCC, KMT2E, AGO2, PTPRD, CUX2, AP4M1, CCDC32, SLMAP, CNTROB, NRXN1, PRKRA, SLC6A11, NTM, EXD2, ASNS, EPHA6, GABRA1, USP49, SCN1A, ROBO2, CXXC4, MARCHF7, GRID2, ATP1B2, APBA2, SIPA1L2, PITPNM2, CDH9, SCOC, PLD5, EPHA5, SREBF2, SLC14A2, ADD3, RUSC2, CHRM4, ABHD16B, SMDT1, MAPT, ATOH7, CDH4, BIRC6, NCAM1, KCNC3, TMPO, NUCKS1, ABHD12, DEF8, ARC, GBF1, DOC2A, RC3H1, UBE2V2, VSX1, CEP350, BIRC7, RAB1B, ZNF407, CTNNA2, UNC79, TMPRSS5, MEN1, PRICKLE2, CACNB4, BPTF, NPAS3, PIP4P2, SEMA6D, TTBK1, CDC42BPB, MON2, MINDY2, SHISA9, SPOCK1, SYT4, OSBPL2, PSD, COPS7A, CRB1, PCNX2, CNTN3, NDST4, EPS15, SNTG1, HPCAL4, FBXL17, DNAJC11, AKIRIN2, SRSF9, ACTR3, KCNIP1, GCM1, GRM7, SETD2, KCNQ3, GRIK5, MLLT10, CCSER1, NME5, TRIM62, ATG2A, PTMS, SLC45A1, CUX1, PCM1, RPH3A, CCDC184, ARID4A, ITSN1, ZBTB37, SPTBN4, FAM131A, STRN4, DHX38, GRM8, CNTN4, CCDC34, SYT3, WDR82, IST1, KLHL18, GPR22, FBXL16, CA10, TFAP2D, PLEKHA5, HERC3, TTC9C, ACAD9, PBX3, SCN2A, ACTR1B, MLST8, ASB3, AP1S1, ZNF804A, EPN1, FOXG1, SETD5, TUB, SSBP4, KCNK2, RYR2, ME3, VPS4A, CEP41, HIVEP2, ICA1L, SEPTIN3, PNISR, PIGQ, ATP1B3, BICRA, POU6F2, SLTM, BCL7B, TRNP1, KCNMB4, EEF1A2, MAP2, CPNE7, IARS2, QRICH1, PWWP2A, SLC35F1, TKT, DTX3, SCAF4, CELF4, NR1D2, CNTNAP5, SLC24A4, TMOD2, CHST10, GET1, ZNF789, CDC42BPA, AFF3, LRP1B, CBX4, MADD, ADGRA1, CCDC12, PHF14, TPGS2, CKAP5, NEUROD2, SOX10, LRRC4C, RBM5, KLF7, RBM4B, MAGI2, RABEP1, SPATS2, FGF14, RBFOX1, KCNJ6, TFDP2, MED12L, STMN3, FBXO3, PCDH17, SRPK2, STIM2, DAGLA, SYT6, PRKDC, TMEM132E, TGFBRAP1, RAB3GAP2, MED27, CSMD1, FXR2, ERC2, VAMP2, PRR7, ADCK1, POLR2B, VGF, MEGF11, DNAJC27, C1orf21, EPHA8, CAMKV, MAGI1, DPP6, SLC8A3, ST8SIA1, ZNF3, UBE2Q1, SLC71A2, BICRAL, HNRNPUL2, RALYL, RSRC1, FAM168A, ARHGAP39, PLEKHM1, AP3B2, SF3B1, ZNF423, TTL, STAC2, AKAP7, PKD1, BABAM2, PTCD1, ATG13, SHTN1, ASTN2, PAQR8, WDR33, FRS3, RP1L1, CMTR1, AGBL4, SAMD8, ESRRG, TMEFF2, RUNX1T1, HMGB1, TBL1XR1, HPCA, BRWD1, MAPRE2, ZKSCAN1, KDM4A, TLCD3B, WDR91, NCOR1, TNRC6A, AP1G1, SDK1, PTK2B, TRPC3, PACS1, TBKBP1, PLCH1, DENND1A, MLLT11, CTTNBP2, SH2B1, TENT4B, CALB2, INA, BRINP2, POU3F2, RTN1, DOK5, SOX21, KCNAB3, SMG6, IQSEC1, API5, SRGAP3, ITCH, CCDC106, QKI, KCNC2, ACACA, DOCK4, OSBPL6, PHLPP2, RPTOR, PSAT1, TOB2, GPR137, SLIT2, MAST2, TCTA, GPR19, PHF21A, FAM163A, MSANTD1, MEGF10, ETNK1, ALK, BTBD1, BAD, MCRS1, CHRM1, HECTD4, OLIG2, TSC2, BTRC, KDM4B, TENM2, PPP2R5B, CREBBP, BCL11B, SP3, RBM15B, YPEL4, YIF1B, ZC3H4, RIN1, TUT4, DPYSL2, PIK3R3, AMZ2, TSPOAP1, HS3ST5, MAPKAPK5, ZBED11, CDH10, PDPR, IP6K2, CBLN2, FOCAD, CEP170B, MAT2B, CABP1, TRHDE, SPAST, UNC13B, SHC3, ENTPD6, SNRK, DLAT, ZNF462, H2AZ2, LONRF2, DOCK3, FAM181A, ARHGEF25, EML6, ACSL6, RASL10B, PNPLA8, CACNG2, ANKRD13D, KIAA1549L, HIKESHI, ABI2, NR2F1, UBE4B, KSR2, MCHR2, CLIP2, SYT12, ASAP1, CHL1, TOX, SSTR2, MN1, KCND2, RNF4, MVB12B, SYN2, NUFIP2, RABGGTA, TCF4, ZNF821, ZNF652, SERPINI1, STH, FRMD5, NALF1, LRRN2, PIMREG, PCBP2, DAB1, KLC1, OPN1SW, CHTF8, SF1, FBXO9, GRIK2, UBE4A, PRKACB, COG4, DLGAP1, SLC17A6, GABRG1, CELSR3, KMT2A, MDGA1, TCF25, FUBP1, FOXP2, DEPDC4, ATP1A3, SENP3, CUL3
Column: NIHMS1511852-supplement-2.xlsx-S_Table_37_MTAG_DEPICT_Gene-Unnamed_6
Caption: analysis overview is provided in Supplementary Figure 1; all independent associated variants are in **Supplementary Tables 1–5**

Paper: PMC6358542 (part 2 of 2)
